Paper: PMC2711046
Source: Rummagene, which extracts columns of genes from supplementary tables. Genes are given as human symbols even where the study used another organism, and not in the table's order.

Column: 1476-4598-8-42-S2.doc-1-GENE
Caption: RASSF1–5 were infrequently methylated whilst RASSF6 was methylated in B-ALL (94%; 48/51), T-ALL (41%; 1**2**)  Additional file 2RASSF6 methylation indexes and PCR primers used within this study. The data provided summarise RASSF6 methylation index data in cell lines, primary tumour and control samples (Table S1). PCR primers used in this study are also listed (Table S2). Table S1: A summary of the methylation index of the RASSF6 CpG island in leukaemia cell lines, B-ALL, T-ALL and normal blood and bone marrow control samples. Table S2: MSP and COBRA primer sequences used within this study  Click here for file
Genes (8): RASSF1, RASSF10, RASSF2, RASSF3, RASSF4, RASSF6, RASSF7, RASSF8
